Paper: PMC9571855
Gene lists read by software from the paper's tables and supplementary files (Rummagene). Names were converted to human gene symbols, whatever the organism studied; row order is not kept.

Column: polymers-14-03972.nxml--Unnamed_0
Genes (5): BGLAP, FUT1, IL6, OCA2, SOD1
